Paper: PMC5466333
Gene lists read by software from the paper's tables and supplementary files (Rummagene). Names were converted to human gene symbols, whatever the organism studied; row order is not kept.

Column: pgen.1006809.s019.xls-INST8_Normal_vs_Mutations_All_T-gene_symbol; pgen.1006809.s019.xls-Blad1-ABCB7
Caption: deregulation, we also detected significant splicing changes in 215 genes (p<0.01, 292 total events, **S8 Table**)  WGS–list of variants.(XLS)  Click here for additional data file
Genes (162): ABCB7 ABI1 ABI3BP ACSL3 ACVRL1 ADAM15 AMN1 ARHGAP17 ARHGEF12 ARSA ATAD3B ATG4C ATL3 ATXN7L2 B3GALNT2 BCAS1 BEST1 BTN3A3 C1orf35 C4orf36 CAPRIN2 CARD8 CAST CCNT2 CD151 CD44 CELF2 CFAP69 CHN1 COL6A3 CPLANE2 CPT1C CYP20A1 CYP3A5 DCUN1D2 DHRS4 DHX34 DIS3L2 DRAM2 EBF3 ELOVL5 ELP2 EMSY EPB41 EPB41L2 EPSTI1 ERAP2 ETFA EXOC3 FANCL FBLN2 FOXP2 GEN1 GNPDA1 HDAC7 HLA-A HLCS HNRNPH1 IDH3A IL7 INPP1 INTS8 IP6K2 IQSEC2 IRF7 ISOC2 JAG2 JMJD6 KDELR3 KIAA1191 KIAA1217 LRRC15 LRRC75B LTBP3 LTBP4 MED29 MLH3 MMP27 MPP1 MRNIP MROH8 MRPL36 MRPL55 MTHFSD MUC1 NDUFB2 NDUFV3 NFASC NME7 NOD1 NOM1 NPIPB5 NUDT17 NVL OPTN PCED1A PILRB PKD1L2 PLD1 PNPLA2 PODNL1 POLR2G PPFIBP1 PPOX PRDM2 PRDM5 PREPL PRRC2B PYROXD2 QRICH1 RAD52 RBM23 RFX8 RNF8 RPGRIP1L RPS24 SGCE SH3D19 SH3YL1 SHMT1 SLC15A3 SLC23A3 SLC29A1 SLC43A3 SNED1 SPOP SPTAN1 SREBF1 SRPX ST6GALNAC6 STAT5B STING1 SUPT7L SYNRG TADA2A TAF1C TARBP1 TASOR2 TCF12 TGFBRAP1 TMEM119 TMEM141 TMEM8B TNC TOR1AIP1 TPM1 TPT1 TRIM26 TRMT2B UBC UBE2D3 UBXN11 UGP2 UNC50 WARS1 WASHC2C XPNPEP3 ZBTB21 ZNF195 ZNF211 ZNF562 ZNF621

Column: pgen.1006809.s018.xls-data_common_DE_RNASeq_Exon20150-Gene_Symbol
Caption: are significantly dysregulated in both datasets (N = 82) are expressed in the CNS (**S7 Table**)  Alternative exon usage in patient cultured fibroblasts vs controls, results from RNAseq.(XLS)  Click here for additional data file
Genes (81): ACTG1 ADD3 AKAP6 AMIGO1 ANGPT1 AQP9 ASAP3 BCAS1 BTN3A2 C20orf141 CDC42EP3 CDHR3 CHRDL1 CMKLR2 CPE CTNNAL1 DEPDC7 DKK3 DOCK4 EFEMP1 ETS1 F10 FAIM2 FGFR2 FILIP1L FMOD FRAS1 GALNT1 GALNT13 GCNT1 GJA1 GLIPR1 HCLS1 HOXB3 HOXB9 HPS5 HSPB8 IDH2 IL7R ITGA11 ITGBL1 KCNMB4 KRTAP1-1 KY LAMA4 LGR5 LRRC15 LY6K MAGEC2 MAGED1 MATN3 MC4R MEOX2 MMP3 MRPL17 MYL12A NOSTRIN NQO2 NRG1 NRM NRP1 OLFML1 OSR2 PCIF1 PCP4 PLAC8 PLEKHH2 RAB27B RASSF2 RCAN1 RHOJ SAMD9 SFRP4 SLC7A1 STMN3 TMEM47 TSPYL2 UBL4B XRRA1 ZNF436 ZNF718

Column: pgen.1006809.s013.xlsx-WGS_-_list_of_variants-Gene_refGene
Caption: in the affected individuals, following an autosomal recessive inheritance pattern (Fig 1G, S1 and **S2**)  In silico prediction results of the two INTS8 mutations.(XLSX)  Click here for additional data file
Genes (92): ABCA13 ACE ADAMTSL2 AHNAK2 ANKLE1 ANKRD35 AP5B1 AQR C21orf58 CARD10 CCDC40 CDC42EP1 CES4A CHRNA10 CNGA1 COQ8A CRYBG2 CTSA DCHS2 DCP1B DGKI DMRTB1 DNAH11 DPY19L4 DSPP DTWD1 EHMT1 EVPL FAAH FAM171B FOXF2 FRRS1L GATA2 GIGYF2 GOLGA6L2 GPR137C HEATR3 HERC6 HGD HLA-DRB1 HYDIN INTS8 IPO11 KCNMA1 KDM6B KIF1A KIF20B KIR2DL3 KRTAP9-1 LRGUK MAGEF1 MAML3 MAP3K9 MGAT4B MUC12 MUC2 MUC3A MUC4 NECTIN1 NKD2 NUTM2A ODF1 ONECUT1 OR2T35 PLA2R1 POTED PPP2R5A PPP4R4 RNF225 SARM1 SERPINE2 SHCBP1L SIGLEC8 SNAPC4 SPAG17 SPATA31C1 SPRR3 SYNE1 TEKT4 TLN1 TLR5 TNFRSF4 TRIM47 TRPV1 TTC21B UBXN11 UQCRHL VHL ZCCHC14 ZDHHC11 ZNF395 ZNF728
